Paper: PMC13460414
Gene lists read by software from the paper's tables and supplementary files (Rummagene). Names were converted to human gene symbols, whatever the organism studied; row order is not kept.

Column: ADVS-9999-e00011-s001.docx-2-Gene_Protein
Genes (32): SUPT7L, CNDP2, SLC7A7, CNTN4, ANKRD31, KATNA1, STAT3, CAT, PFN3, PTPN2, ITIH4, PCK2, GPI, PPOX, PREP, MIF, GOT2, PMPCA, KY, RPL38, HNMT, DGUOK, NDUFA5, MYH14, GLUD1, FDX2, HS3ST3A1, ADI1, CSTB, BLTP1, PNMA2, PCLO

Column: ADVS-9999-e00011-s001.docx-3-Gene_Protein
Genes (33): QNG1, G6PD, H3-3B, PTGES2, HADHB, PDCD4, RBM12, GCSH, AP3B1, CS, SRM, MYH10, CAVIN1, ANXA1, SNUPN, MOB3A, H3-7, FEN1, PIN1, KATNA1, PGM3, NSUN2, ENAH, SNX6, OAT, PPP2R1B, HADHA, SSU72, FKBP3, PSME4, PLCD1, FDPS, NCBP2
